Gene lists read by software from the paper's tables and supplementary files (Rummagene). Names were converted to human gene symbols, whatever the organism studied; row order is not kept.

Genes (909): ENPEP, SDC4, RARRES2, RBMS1, BGN, VGLL4, VAPA, KRT7, UBA1, MAN2A1, PARP14, NSRP1, WT1, MED13L, ZKSCAN1, CAP1, LRP2, TMEM123, CTSO, NEDD9, MT1A, TNNI1, PDGFC, MICU1, ATAD3C, RPL38, ARHGAP29, SMAD2, SORL1, LARP1, ZNF638, RCN2, GLS, PHPT1, ABRACL, KLF6, TUBB, ABCB1, ANXA11, BCAM, DSC2, ALCAM, UBE2E2, GLUL, KBTBD3, ROCK2, SWAP70, AFF1, UBC, RPS23, RBP4, MAP2, KLF7, VCAN, LHX1, TOR1AIP2, TSR3, CEBPD, AR, ZNF397, MRPL33, PABPC1, FYTTD1, OSTM1, EEF2, TNS1, RB1CC1, SPRY1, LAMA4, HBEGF, NFKBIA, TSPYL4, MAL, FAM107A, RIN2, RPL24, SKAP2, IGFBP4, ZFP36L1, STAT1, VEZF1, FCHO2, UGCG, KRT17, TMEM120A, C1S, RFTN1, CLIP1, NTM, SPP1, SPARCL1, NBL1, SPTBN1, PMAIP1, CMTM3, SYNCRIP, PPFIA1, LMBRD1, ZSCAN31, H4C3, MEST, DAAM1, RPL37A, ESD, DCP1A, PLD3, KHDRBS1, SELENOK, PTGES3, TAPBP, OSBPL9, OLFML2A, TOR1AIP1, FXYD6, KRT8, SQLE, RPL23, PTN, TXN, CD2AP, CSDE1, ARHGAP24, SCIN, FNBP1, LAMP5, ITIH5, RPS24, CEP43, HNRNPUL2, TIMP1, YES1, CALB1, RPL32, LGALS3BP, SERPINA1, DSTYK, CD74, FLG, WDR82, GPX3, NCOR1, THBS1, TXNIP, MSI2, GDI2, GADD45A, COL14A1, WDFY1, WASL, PARP1, XPC, TSC22D1, MTDH, SLC25A4, EMC10, EFCAB14, STT3B, SSPN, SLC4A11, COL1A2, ID4, PRDX1, MT-ATP8, DEGS1, JAG1, MICAL2, SEC63, SDCBP, SLC35F5, HIPK1, CAMSAP2, ZMPSTE24, PFDN2, DDR1, NOX4, SLC37A4, FAU, CTDSP2, KRT19, PCNP, SERTAD1, KCTD12, GNAQ, BZW1, NPC2, CDK6, COL4A2, AMOTL1, SLC38A2, TUBA1A, HSPA4, FUS, RPS26, SAMD9L, MT1F, DDX24, TPM1, RPS20, HSD17B11, ARL6IP1, MFSD1, QPRT, ABCC4, TIA1, KCNJ16, FOXP1, COL4A1, ATP5PF, PAPSS1, RPS21, TBC1D5, TMEM107, CRYAB, PHF3, PDLIM5, H3-3B, VPS13C, ITGAV, PET100, PIK3R1, RRAD, HSPA8, CRIP2, CDH6, ATN1, RPS28, BRD10, BOLA3, H4C2, MYCBP2, PIGR, WNK1, TMEM52B, TEX264, SURF4, EPS8, HIF1A, ORAI2, RPS27, DNAJC2, FAM81A, RBBP8, CLDN1, NONO, PPP1R15A, BAMBI, ENAH, MAP4K4, KIAA0319L, KIF5B, RPL37, UBA2, ACTR2, CEP170, EIF3K, AKT3, TNFRSF12A, ACTG1, MT1M, NKAIN4, RPL12, MEGF9, GAREM1, MICU2, STAG2, PTP4A2, TRIM37, ACTN1, CPSF3, SESN3, TSTD1, TAOK1, DSE, RNF10, ESYT2, RSBN1, RNF11, IRF1, PAX8, SEL1L, GANAB, RCN1, RASAL2, SFRP2, PDE4D, MEF2C, SFPQ, CLDN2, GLO1, NDUFB6, PJA2, BMPR2, HES1, MMP7, ADGRG1, PDZD8, RAB5B, USP9X, TERF1, TMEM184C, SNX29, RFLNB, SULF1, MRPL52, ARL1, VIM, GXYLT2, NTN4, GSN, GPRC5C, JMJD1C, NPNT, UPF3A, SLIRP, DCBLD2, GULP1, DCXR, VEZT, SLC25A37, BRD4, SDAD1, EIF3D, LAMP1, MALSU1, CITED2, COPB1, SNRPC, SYTL2, ASS1, FHL2, MYO1C, ANXA2, HRH1, NT5DC1, SENP6, ANXA7, STAMBP, RPN1, MARCKS, PDLIM4, RALGAPA1, LAMB1, ERBIN, TMX4, NR2F2, ARID5B, EIF3E, ATM, ERP27, MR1, CCL2, RPL34, ROMO1, MYLK, CCN2, KDELR1, PTTG1IP, SLC12A2, CCSER2, M6PR, EEA1, RPL27, CKAP4, IER2, ZDHHC12, NFKBIZ, CDKN2C, HLA-DMA, PPT1, RPS29, F5, MZT2B, MAT2B, STRAP, TMTC3, RPL4, RNF180, PSMD1, IFITM3, COX8A, TMSB4X, NDUFA1, BRD3, RPS6, SRSF5, PARD3, GNAS, DYNC1H1, ADD3, SUDS3, HOXA10, ACTB, SARAF, SLC12A1, MYG1, TM9SF3, HMGB2, ACSL4, LGALS3, MTR, RPS14, RBM10, CLU, RPS18, MIA2, TSPAN5, YPEL2, ATP2A2, PHACTR2, PANK3, C1R, COL1A1, RAB11FIP1, HNRNPU, SCAF11, SVIL, SLIT3, DICER1, COL8A1, GLRX, ST6GAL1, BEX3, NKTR, NR3C1, MT1G, COPB2, EMP3, NPEPPS, ANP32A, LDHA, G3BP1, CDC42BPA, CFH, RPL10, SRPK1, CPLANE1, GNA11, ARHGAP5, CD164, UBAP2, ITGB8, HBP1, CHD3, P3H2, SMIM14, CTSH, ADD1, CAV2, ICE2, ARL4C, PHIP, DSP, TTC32, NDUFA3, LY6E, PLXDC2, SETBP1, CTSD, PPP1R10, HSPA1A, TNFSF10, SPECC1, FIP1L1, DAPL1, TCEAL9, DLGAP4, TNRC6A, MGP, SCAND1, H1-2, MT-ND1, BTG1, USP8, MET, NCK1, USP47, SLTM, ALDOB, PAK2, SSU72, ASAP1, ATP5PO, COL6A2, SYNE2, COL6A1, MT2A, HLA-DPA1, ZYX, AP2M1, SLC44A1, SMARCA5, JUP, TMEM130, PON2, CTNNA1, CALM2, NBPF1, CERS2, TCF4, HLA-DRB1, CYP1B1, PKM, PHF14, ADAMTS1, CHML, TBC1D9, WSB1, MRPS21, EIF4B, NFIA, FSCN1, PPP3CA, ZC3H14, CD82, CTSZ, TNNT2, PIEZO2, SELENOP, NPHS1, ERC1, SPTY2D1, TMA7, RPL22, WWTR1, ATP5ME, ALDH9A1, CISD3, ARL4A, FGD6, PARP9, KLHDC3, RAB18, POLE3, FN1, HSPH1, ABI3BP, BBX, DDX5, ITSN2, DZIP1, MAFB, MIA3, CTSB, RPS12, UMOD, MORF4L2, UQCRQ, ZBTB20, RERE, FAM111A, NDUFA13, PCM1, CXCL2, USO1, NID2, GOLGB1, UGGT2, TARS1, UTRN, FTSJ3, DEPP1, INO80E, P4HB, TBL1XR1, UGDH, MPC1, LGALS1, DNAJB4, FMNL2, MAF, SPARC, COX7A2, MT1E, NAXE, SRI, GRSF1, GPC3, BOD1L1, ATP2B1, EPRS1, SMARCA1, IVNS1ABP, MYO6, MYH9, AIFM1, ZBED11, MZT2A, COPA, PURB, CXXC5, PCYOX1, TJP1, TNRC6B, XRCC6, HSPB1, UACA, MRPL58, RPS16, PRKAR2A, PLEKHA5, MT-ND6, RTN4, PLOD2, TERF2, COA3, PDS5B, STK24, AP3B1, R3HDM2, NNMT, IQGAP2, SRSF4, FLNA, HLA-B, ELK3, GADD45B, PDCD4, PSMA7, MAL2, EIF4G2, ATRX, WAC, DOCK1, SBSPON, SREK1, IFI27, ARF6, MT-ND4L, MXRA8, GUCY1A1, GALNT1, FTH1, ZNF770, RBM47, CYB5A, GOLGA8B, NIPAL3, ATF3, MLXIP, EIF2AK1, RANBP2, DNAJC9, SPON2, MTPN, ENSA, RBP1, RPS15, DUSP1, SRSF7, CHD8, CHD4, RPL13, HDLBP, JMY, ANXA4, SST, CNN3, AGPS, RPL39, PCP4, DEFB1, U2AF2, REST, H1-4, H6PD, YWHAB, SETX, HTRA1, SRGN, CCND2, NDUFB10, CALR, LPAR6, PTGDS, SRSF1, ACTN4, H2BC3, VCAM1, EIF2B1, CMTM6, GRN, BHMT, PLAAT4, DNALI1, UBE2Z, RPL31, LAMP2, CDS1, NFX1, CANX, PBRM1, BPTF, RASSF4, CREB1, TRIM28, GBP3, ITPRIPL2, CARHSP1, PFKL, RPL29, C5orf15, TPM2, NDFIP1, GSTA1, PDE3A, RPL35A, ITGB1, LNPEP, UFSP2, ENOSF1, IL6ST, NREP, EWSR1, VCP, UQCC2, CTNNAL1, SLPI, MIS18BP1, HLA-E, NLK, CDH1, MED1, FBXO21, IGFBP3, ELF2, INTS10, PTGR1, CAMK2N1, ANTXR1, ZNF800, C3, SCN9A, PEX1, GNB1, UGT2B7, EEF1A1, TRPM7, ANTKMT, TUFM, RBM25, CTR9, LRRC42, LMNA, UBL5, RHOA, RPL21, PPP1R3B, TNC, FHL1, PROM1, USP22, TRIM24, HLA-DRA, ANKRD1, PSAP, TSPAN14, AHCYL1, KDELR2, RBM23, AHNAK, RBM3, PDGFD, GNAI2, HLA-A, RPLP2, CAPN2, ARHGEF12, BRI3, CXADR, NDUFAB1, KCTD3, CLTC, BNC2, TNIK, AP2S1, COL3A1, RPS27A, BPNT2, SLFN5, F2R, OPTN, SNX1, FYN, RPLP1, IER3, CD24, HLA-DPB1, CDH2, SDHD, TMEM87A, PPP1R1A, NIN, ISM1, EIF3A, CLDN3, IARS2, CXCL1, SLC44A2, TRIM38, DDX17, CD81, PKHD1, PDIA3, ZMIZ1, PCBP2, DDIT4, GORASP2, CXCL6, EGFL6, CTSC, TPR, MAP1B, PDCD6IP, DDAH1, KPNB1, LIMS1, SOD2, TPP1, ASH1L, TASOR, NDUFS5, ETNK1, ACAP2, THRAP3, HEXB, PMP22, MTUS1, SPPL2A, PKD2, TMF1, AKAP8L, BSG, CRTAC1, NDUFA2, RILPL2, PHF20L1, MOB1A, RSPRY1, MSH3, GLG1, UXS1, BTF3L4, DPYSL3, PTBP3, YWHAZ, TTC3, ADAMTS5, CST3, RPS7, RPL9, NDUFA12, NOP10, MT1X, CALU, S100A13, TOP2B, SERINC1, MT-ND3, NFE2L2, CCNI, LYPD1, MAGED1, HEXIM1, LIMA1, WFDC2, CAMK2D, MAOB, AK3, NFIB, YTHDF2, RPL11, POLR2L, TSG101, TIMP2, PHLDB2, STAT3, RGS5, PBX1, MAP4, MRPS18C, TEAD1, IFNGR1, DDX50, STOM, NRIP1, RPL13A, DDIT3, CLIC4, TNFAIP2, SLC8A1, KIAA1217, SBNO1, TMEM176A, DST, C6orf62, SKIL, ITM2B, CCDC80, TFPI, WASHC2A, GPNMB, EGR1, PDLIM1, PCDH10, SLC40A1, RPL18A, DNAJB1, RAB29, ILF3
Column: Table_6.xlsx-MES-gene_id
Caption: proteinuria. Detailed information of cell-type-specific DEGs in two groups of IgAN was shown in **Supplemental Table 6**  DEGs in different cell clusters of kidney from IgAN patients with overt proteinuria compared to microproteinuria  Click here for additional data file

Genes (737): YES1, HSPG2, ACTN1, ALDH6A1, ICAM1, ASB8, ZFP36, PARP9, MT1X, SLCO3A1, ARHGAP29, CALCRL, ROCK2, IER5, ZC3HAV1, TCAF1, GPX3, KMT2C, HLA-DMA, HSP90AA1, CHRDL1, AKAP13, PBX1, RBM22, GALNT15, ZNF503, YTHDF2, ADAM15, ASRGL1, ATP5MC1, TIPARP, BMPR2, VAT1, GLUL, KLF7, CDH13, USP47, SPEN, SPTLC2, SLC2A3, ITGA6, MOB1A, ARHGDIA, KCTD12, CEP68, CISD1, HSPA6, TAF11, MAST4, RPS29, FCN3, SMCHD1, MT2A, EIF4B, CCDC3, UQCRQ, HCFC1R1, RPL23A, CCNL1, IL33R, NUFIP2, ATF7IP, CD99, NKTR, ELOB, ACTA2, NDUFB2, TSPAN1, TRIM56, COX7A2, TGOLN2, IL6ST, RSAD2, CASC3, NDUFB7, NDUFAF8, ZNFX1, PPIL4, COX5B, FTSJ3, PIM3, ATP5ME, TRA2B, TUBA1A, F2R, TOB1, SERPING1, IFIH1, PTPRM, PRCP, HSD17B11, PALMD, SUN2, PDE2A, UACA, UTRN, CCDC47, CREBBP, SLC12A2, UQCR10, DEGS1, SF3B2, UGCG, ACTG1, DYNC1LI2, SERPINH1, CDKN1A, TAOK1, TXNIP, FAM13C, EIF3A, PEBP1, IFI44L, IL13RA2, PCDH17, PJA2, NFIC, SRSF2, FABP5, HS3ST1, ERG, CAST, ADGRG1, PSME3IP1, SRSF3, CD74, SAP30BP, TSPAN14, DDT, CD9, GTF2A2, HEG1, SOST, CFI, CLEC2B, LMAN1, DLC1, IL13RA1, MIOX, RC3H1, SLC14A1, CHD1, PABPC1, APP, ATP5F1E, DDX5, SOX7, NASP, ZC3H13, RPS28, SNRPB2, GASK1B, PPP1R14A, RBMS3, BCLAF1, CPEB4, DBI, SCARB2, TIMP2, CXCL2, SYNGR2, C12orf57, BAZ2A, CCND1, MGP, LIMCH1, NOL8, EXOC3L2, GOLGA2, BEX3, SLC44A2, GSDMD, LDHB, PDS5B, DNAJB1, GSN, PUM1, CNRIP1, FOSB, EHD4, NUCB2, JUNB, EEF2, PCNP, ELOC, BLOC1S6, FKBP1A, ACAT1, C5orf24, ITPRIPL2, HSPD1, MTF2, DST, KLHDC10, NPEPPS, TMEM70, NDUFB5, PLSCR1, CASP8AP2, CRIPT, SKIC3, CPE, FMNL2, NFIA, LSM14A, ATF6, CLIP1, DNAJA1, SH3BP5, UMOD, THBD, MYCT1, NDUFS6, TGM2, IVNS1ABP, MMP7, MYL9, CALM3, PPP1R10, HLA-E, ADAMTS1, HDGFL3, SAR1A, SARAF, COX7A1, CNTRL, ANXA1, AHR, DDX21, CSDE1, PECAM1, SHISA5, CTBS, POMP, RNF13, ATP6AP2, CDH5, KLHL5, KPNA6, TOPORS, DIS3, RSF1, ZEB1, FGD5, ANKRD17, MYCBP2, MEIS2, MT1G, BPTF, STAT1, TMBIM1, GNAI1, IQGAP1, KHDRBS1, MAFB, ICAM2, RIGI, CNTLN, C1orf115, CCNI, RPN2, LBH, SPTBN1, ANKRD50, C8orf33, SRSF5, GBP1, BTN3A2, TMEM52B, PCF11, HSP90AB1, MCAM, EIF2S2, PAF1, WSB1, TJP1, EHD3, CTSO, INMT, MMRN2, NFIB, BAZ2B, EIF4A3, SP110, SEMA3D, MT-ATP8, CLDN5, SF3B1, AQP1, KLF4, RPL4, ZFP36L2, FAM107A, ST6GAL1, CCDC50, TRA2A, MAP1B, PCBP2, ICAM4, CAVIN1, GATA3, AKR1B1, KLF2, CMIP, HSPA1B, DNAJC10, ASAP1, S1PR1, CPLANE1, RPL38, TMTC1, NRGN, DNAJB6, AHNAK, HLA-DRB1, MT-ND1, HEXIM1, CHCHD10, SREK1, SLC51B, EIF4H, HERPUD1, RESF1, BHLHE40, NUDC, CTNND1, COX7C, ROCK1, TFPI, UBE2R2, GLUD1, RALY, LMO7, CRK, RALGAPA2, CLU, KDM5A, PGM5, SWAP70, NDRG1, PIAS1, PLVAP, FLII, ZBTB38, BEX5, NMT1, LRRC32, COX6B1, SCIN, CFDP1, PRKAR1A, NDUFA11, ADGRL4, ARID4A, MYADM, NDUFB1, CRIM1, REV3L, LEPR, TMEM47, CAMSAP2, NAMPT, ESF1, CAPN2, ENPP2, TMED10, QSOX1, RBBP6, RPS6KA2, SRSF11, SLC39A10, COL3A1, BRI3, COX8A, CYYR1, RSRP1, ELK3, EMP1, ADIRF, RBM3, SRSF8, GNAQ, ZFP36L1, TCF4, APOL1, FUT8, CREB1, SLCO2A1, NR2F2, UBL5, MRPL58, KHDRBS3, CDC42BPB, KIAA1191, SELP, FOXC1, FN1, TPP1, PRPF40A, ODC1, ENG, ACAP2, PHACTR2, RBM43, GSPT1, GOLIM4, TM4SF1, RBM25, CAPZB, C1orf21, BRWD1, CD34, SPP1, RPL3, TSHZ2, COXFA4, ANKRD26, TRIOBP, LIFR, ITSN2, CNIH1, PTPRB, KDR, SERBP1, YWHAQ, NDUFB3, LDHA, ILF3, PKP4, KCNN3, EMP2, TUBB, EXOC5, NEU1, EIF4G2, ZNF37A, HYAL2, MAN1A1, IFIT2, RASAL2, THSD7A, ATRX, SRP9, HIPK2, NDUFA6, HMGXB4, EIF2A, ZCCHC24, ABI3BP, GNB1, SLC6A6, NET1, RAD23A, AKAP8, NBPF1, ARHGAP21, LMCD1, MED13, TMF1, RSL1D1, YY1, SKIL, ARF6, GPM6A, VCAM1, NIN, RGS16, STAT3, SECISBP2L, ASCC3, MCL1, EVI5, BAG3, VWF, NUAK1, EIF5, ATP5MJ, IFIT1, KDM5B, NR2F1, HNRNPF, ARL15, SEMA6A, PLS3, PIGR, NBEAL1, HLA-B, NDUFA1, IGFBP5, TRAK2, SLU7, KTN1, ARF3, MARCKS, CD93, CLDND1, ING1, LRP10, TLR4, GRN, CLK1, TCP1, IGFBP4, ARMC1, TGFBR3, EEF1A1, CFLAR, ARID4B, ENDOD1, CAV1, FKBP2, WASF2, RHOJ, CCNT1, SPOP, HNRNPU, MT-CO2, ATP5PF, UQCC2, POLR2L, UBC, VEZF1, DIPK2A, NQO1, BRD2, ACKR1, NDUFS5, DEFB1, ZBTB7A, CCDC174, SETD2, SAV1, TOR1AIP1, CARD16, CDC37, LRATD2, GAPDH, S100A4, PARP14, MRPL52, DDIT3, VCP, HLA-DPA1, NCOA7, ATOX1, STK17B, IL1R1, TSC22D2, SP100, FMO2, SOCS3, PMP22, ASPH, MT-ATP6, CERT1, MT-ND4, IFIT3, SLC12A1, MBNL1, KPNB1, CAVIN2, ANXA2, MPZL2, WWTR1, HLA-DPB1, PLCB4, IFRD1, CYB5A, DUSP6, HLA-DRA, TCEAL2, OS9, COX17, ETS2, COTL1, PLAC9, PBRM1, PLAT, MAP2, APOL6, NFAT5, RCSD1, IRX3, SQSTM1, LGALS8, HNRNPA1, STOM, COX7B, GPX1, ADAM17, PRKCH, BUB3, LRRC8A, RPL7L1, LRIF1, FOXP1, HSPA8, FAM171A1, LRRC75A, COX6C, SDCBP, MT-CYB, EPAS1, BDP1, ODF2L, DCXR, AZGP1, ZFAND2A, NOP53, NNMT, RAB6A, SRSF4, F8, BOC, NR4A2, RNF115, NFKBIZ, JAM2, XAF1, UPF3A, VAV3, BCAP31, CACYBP, EWSR1, CHORDC1, RAB5A, FOS, VIM, TNFAIP2, LAMTOR3, EIF4A2, AFF1, IER2, H4C3, DNASE2, LHFPL6, INO80, HNRNPH1, RBM6, TUBB4B, EPB41L3, TLN1, MT-CO1, SLTM, ZNF462, ADGRG6, EFHD1, ATP1B3, PEA15, ROBO4, PPIB, GNG11, HSPE1, MT-CO3, RDH11, GBP2, HSPA1A, MGAT1, MYH9, ITPRID2, NR1D2, SPATS2L, PLAAT3, LAMP1, EDN1, PREX1, NDUFAB1, DEK, FRYL, BTG2, ROMO1, CCDC25, THUMPD1, CD81, MGST3, DUSP1, KDM2A, SOD2, SPARCL1, RYBP, MT-ND4L, TAPBP, RPS26, ZCRB1, CYBA, C15orf61, MT-ND3, PTBP3, HSPH1, SELE, UQCRFS1, BAZ1A, CAV2, MIDN, ATP5IF1, IRF1, RNF10, BTBD7, CBX6, TACC1, TASOR, RPS2, CTSC, CTTNBP2NL, SAMHD1, ARPC5, TSC22D3, MACF1, RBP7, PON2, SUCLG1, GIMAP6, PMAIP1, CYB5R3, RBM17, ACTR3, FLI1, MYC, RPL24, RAB7A, JUN, LGALS1, SCAF11, ARL6IP1, ATP5MG, MX1, SPARC, CUBN, CTNNB1, CEP112, ATP5MK, ATF4, SNTB2, ECE1, EDIL3, SMARCA2, NDUFA3
Column: Table_6.xlsx-EC-gene_id

Genes (517): FAM107B, DEGS1, TNFRSF12A, RBM25, CD9, CALM1, MSRB1, KRT19, TUBA1A, RPS2, ANXA5, ACADM, JADE1, SP100, SOD2, GLYATL1, TMBIM6, AKR1C1, AKAP12, H1-2, TRIM38, MYL12A, FNBP1L, MT-CYB, ERBB3, TMEM123, TRIM56, PSMB8, PBLD, CPM, DUT, PDE1A, PPP1R15A, CTSZ, MT-ND4L, TPM3, AR, SESN3, RBM17, SDCBP, SYNGR2, CLDN1, DHTKD1, ACSM2A, MT-ATP6, C12orf75, SNX3, GCC2, MT1H, B2M, MIF, SUMO2, EEF1A1, UGT2A1, ANXA1, NIPSNAP2, S100A11, TAGLN2, CBR1, DSP, BRD3, AOC1, TMT1A, ACTN1, OPTN, HLA-DRB1, PCSK1N, MT-ND3, SLC22A6, REG1A, TMEM52B, VEZF1, SEMA5A, GSTA1, TMBIM1, HIGD1A, DHRS4, TSPAN3, TAF1B, UACA, SYTL2, PLXDC2, CBX3, GPC6, BSG, IFITM3, TMEM256, AHNAK, HSPB8, IFI16, GRN, PARP4, SLC13A3, CHURC1, COL8A1, MYL12B, HSP90AB1, HLA-DPA1, BTF3, ZBTB20, CTBP2, LPAR6, EID1, EPCAM, PSAP, MYADM, SPINT2, SERPING1, BRWD1, CST3, ACTR3, FHL1, PARP14, AGXT, DCDC2, SNRPD2, HSPA1A, SCIN, TLN1, LBR, CDHR5, DMGDH, RBBP8, MT1E, SPON2, TRAM1, EMX2, GGH, KNG1, ENAH, H3-3B, CD151, HSPA6, NUCKS1, SQSTM1, PKM, IER3, ADGRG1, SLK, DIO1, SRI, ARPC3, RIDA, CEBPB, TMEM50A, ANXA3, OXR1, LAPTM4B, SPARC, MT-ND5, DYNC1H1, GADD45A, ALDH1L1, H4C3, NCOA7, PCK1, PLAAT3, CLIC1, MARCKS, SRP9, ALDH6A1, TSPO, MET, LGMN, SLC38A1, CBX6, DHRS4L2, AZGP1, GNAI2, CA12, CPVL, TYMP, KIF5B, HMGB1, TAPBP, MIOX, HLA-B, MT-ATP8, SLC22A7, KCTD12, MT-ND1, PEBP1, CALM2, PLSCR1, XRCC5, PROM1, ACTB, MT-CO3, S100A10, ACTG1, NCOR1, SDC4, DDX5, KRT7, KHDRBS1, UPP2, DNAJA1, BPI, TNFSF10, BHMT2, VGLL4, FMO5, PPDPF, NUCB2, SPARCL1, CDC42, NFE2L2, SMIM24, S100A6, GSTA2, HSPH1, RPL41, PLCB4, LAMB1, SLC23A1, B4GALT5, LGALS3, LEPROT, PKD2, TM4SF18, STAT1, MSRA, ATRX, EIF1, MT1G, SOX4, TMSB10, PDIA3, RPS19, BCLAF1, SLC7A13, IGFBP7, HLA-DRA, CALM3, MME, NTRK2, RNF145, TBL1X, CNN3, MT1X, ARL6IP5, HNRNPA1, VCAN, TFPI2, GLUL, RBM3, ZFR, TMEM174, PARD3, ZFP36, NFKBIZ, MT1M, SH3BGRL, HSPB1, UGT2A3, TUBA1B, SLC25A5, CYP4A11, TIMP1, PTMA, ENPP6, KRT18, SLC16A9, ARID5B, BAG3, NAT8, EGR1, CLDN4, EIF3D, THRAP3, GNAS, CXCL2, PIGR, CRTAP, CD63, SPTBN1, SINHCAF, NAP1L1, SLC13A2, NFIX, HSBP1, CSTB, PALLD, FAM151A, PHACTR2, PLEKHA1, CXCL6, KIAA0232, RPL14, ITGB1, HSPA5, CCND2, GYPC, MT1F, BHMT, H2AC8, GALNT1, UMOD, PPP1CB, AGXT2, VIM, USH1C, EHHADH, APOM, MSN, TUBB, CAPG, TFPI, CLU, UBB, TAX1BP3, CD24, DHRS7, PDZK1IP1, DSG2, CMTM3, CHCHD10, RPLP0, WASF2, CALD1, NDUFA13, RPL15, RHOBTB1, SLC23A3, ICAM1, TACSTD2, UGT2B7, YWHAZ, SSRP1, AKAP13, PTGES3, APBB1IP, GSTP1, ADIRF, YWHAQ, CXADR, RPL3, ARHGAP29, RBP4, FBP1, TPM4, EIF2AK2, CREB5, EIF5B, UBE2L3, TMEM14C, GPR155, PLG, MT-CO1, PCP4, AK4, MT-CO2, APLP2, LRRFIP1, HNRNPU, ANXA11, MPC1, MMP7, GNG11, WFDC2, ZFAND2A, CXCL1, RALBP1, HLA-E, BDH2, UBC, MTCH1, PTN, PRPF40A, ARL4C, IGFBP6, PTH1R, TMPO, TNFAIP2, APP, DNAJB1, HSPA8, YWHAH, AP2M1, DEK, HSD17B11, SNX6, CAVIN1, SLC5A8, ARPC5, CDH6, NNMT, EBAG9, CD2AP, HCFC1R1, RTN3, RPS26, BICC1, CD74, MT2A, CCDC146, SLC6A18, HLA-A, PSME1, SLC5A12, YBX1, MACC1, NUPR1, ZNF638, NBL1, KMT2E, HAO2, MAL, ABCB1, CYP1B1, SLC6A19, SRP72, EIF3A, SMARCA5, SOSTDC1, ENTPD5, LGALS3BP, SPATS2L, TPM1, GOLM2, FABP1, PFN1, SLC13A1, SKP1, NKAIN4, LIMA1, BPHL, RPL23A, A1CF, HLA-DPB1, SLC34A1, FNDC3B, KHK, DCXR, CDKN1A, UGCG, CCN2, KRT8, NPC2, JAK1, SLC25A6, RHOA, CTSD, CUBN, TPR, TSPAN1, CTSC, MYC, VCAM1, GFRA1, IQGAP1, ABAT, PIK3R1, PDLIM1, PON2, SET, PIPOX, ALDH1A1, CRIP2, ANXA2, DPY30, PRDX5, SBSPON, C3, ITM2C, MT-ND4, HSPA1B, PERP, RECQL, LGALS1, ITGB8, PLAAT4, KLF5, DST, FKBP1A, FTH1, ALDOB, RAB31, G6PC1, DYNC1LI2, SLFN5, ARPC2, IFI6, MYL6, TUSC3, EZR, RPS4Y1, AKR1C3, PCK2, RTF1, SLC12A1, CXCL14, CCL20, CAV2, EIF4A3, TXNIP, CCL2, RPS3, CLSTN2, PHF14, PTTG1IP, CES2, PTPN13, CCDC50, PABPC1, TMSB4X, GPT, ECHS1, DEFB1, AGMAT, IL6ST, IFI27, PPFIBP1, PRRC2C, CXCL12, ANXA4, IFITM2
Column: Table_6.xlsx-PTC-gene_id

Genes (445): MGLL, FBP1, HLA-DRA, NFIB, JMJD1C, GAREM1, HMGN2, UBTF, PABPC1, VPS13C, LRATD2, MFHAS1, DUSP6, APP, PCF11, NCOR1, CALB1, COX7B, PPT1, SCIN, NIPSNAP2, SPINT2, COX6B1, HSD11B2, CTSH, AP2A2, PKM, GTF2H5, ZNF638, ATP5ME, SCNN1B, SAFB2, RBBP8, CCDC186, SAT1, KRT10, CYS1, DDIT4, ATP5MC3, AKIRIN1, CD81, COA3, CRYZ, UTRN, IFITM2, LAMB1, ATP6V1F, UQCRH, CANX, TMX4, ATRX, UACA, ARG2, CXCL14, CSDE1, DHRS4, AK3, YBX1, PAX8, URI1, NDUFA12, KDM5B, TRMT112, NAP1L1, IL6ST, RPL27, GOLM2, CADM1, LGR4, GLG1, EDF1, BOD1L1, EIF3K, STX17, GNAS, LARP1, TAOK1, PRSS23, IVNS1ABP, ASB8, AIF1L, USP47, KRAS, MT-ATP8, AHNAK, TMEM176B, COX17, FBXO3, COBLL1, CUL3, ZFP36L1, NDUFS3, MRPL46, EFCAB14, TCP1, JUN, ANKRD49, LHX1, RPS15, CDK6, RAI14, SETBP1, OGDHL, RHOA, SDC4, HOXA10, PDCD5, CTSD, COX5B, RTF1, N4BP2L2, ZNF385D, BOLA3, MYO6, HSP90AA1, RPS10, TMEM123, PARD3, RBM25, NDUFB9, SELENOW, NDUFAF8, ANKRD12, LAMP1, COX7A1, DDX5, DSTYK, COX8A, OLR1, MRPL34, EML4, USP11, NDUFB10, MRPS18C, SLC26A7, YTHDF2, PDK4, CTNND1, SYNE1, UHMK1, GINM1, UBE3A, RNPC3, PSAP, ITGA2, TAPBP, AURKAIP1, ATP1B1, HSPA2, AAMP, RPS16, GADD45B, RPL19, KRT19, CEBPD, SPTBN1, CLCNKB, MTUS1, TMEM52B, KCNJ15, ZBTB7A, SMARCA2, SSRP1, PAQR5, POLR2L, CYB5A, PSMC5, C12orf57, CD24, CAMK2N1, CD164, CALM2, GOLGA4, SPATS2L, CLIP1, G0S2, CNPY2, CSNK2A1, MT-ND3, REST, HSPH1, MECOM, BUB3, MICOS13, ZBTB20, DEFB1, GNG11, SFPQ, DCDC2, RBBP6, CAPS, TNRC6B, PLIN2, BZW1, SCNN1G, TCF25, HECTD1, PPID, MZT2A, ATP5MJ, IQGAP2, NDUFB1, WSB1, WFDC2, COX5A, NDUFB3, PTBP3, SCAF11, AQP2, PTPN13, PAM, EMC10, BCAM, SKIC8, FAM3B, TGOLN2, DSP, SLC38A2, PPP1CB, MICU1, COL1A2, AQP3, GCC2, PWWP2A, ZC3H8, BAZ2B, ANTKMT, NDUFB6, C6orf62, SRSF5, LGALS3, ATP5MG, NFKBIZ, CD74, POLR2F, ATP5PD, NDUFA13, CDC42BPA, UBL3, ROMO1, AOC1, FYB2, PCM1, KCTD12, DIO2, CCDC28B, ATP6V1A, MAT2B, RALBP1, STC1, MFF, MAFB, ATP5MC1, BAG3, EGF, LDHB, SOX4, RPS29, ATP5PF, DAD1, RPS27, ATF7IP, PTP4A2, ASAH1, EEF1A1, FMC1, SLC39A6, TRIB2, RAB3IP, PCP4, C11orf58, DNAAF11, TENT4B, GLUD1, BRD2, TLN1, FAM107A, HBEGF, ATP5MK, MMP24OS, NUB1, RPL37A, NFE2L2, GATA2, MT-ND6, S100A4, TOP2B, SREK1, DNAJB1, FAM120A, ITGAV, NDRG1, SYNE2, KDM5A, DAB2, HNRNPU, HMGCS2, CREBBP, EPCAM, CDC42BPB, CHCHD10, TENT5A, VPS35, KCTD1, MRPS34, BBX, ACO2, TSNAX, MCL1, MBP, PHLDB2, SMIM5, CWH43, GDF15, ADGRL2, TTC3, UQCRFS1, PAX2, PURA, CDH16, SMDT1, TMEM127, EIF2S3, COX7A2, ADAM10, NDUFB4, S100A11, STAT3, DNAJB6, CD151, DYNLL1, NDUFA3, ZFAND2A, PALM3, SLC44A2, NDUFB2, CEP290, CA12, ABCB1, HLA-DRB1, CPVL, COPS9, COX7C, PTPRF, NDUFB7, TLE5, SLIRP, HSPA1A, S100A2, RPL34, SNRPB2, CD82, MMUT, NDUFS5, UQCC5, WASHC4, FBXO17, UQCRQ, CDH1, KRR1, ADD3, MACF1, COX6C, RHCG, HNRNPA1, SUCNR1, FGL2, ZNF503, SERF2, GOLGB1, CCDC198, DDT, ARHGAP5, RPL3, ATP5F1E, TMEM245, CPQ, ESCO1, NTN4, CADPS2, TMSB4X, JADE1, SCN2A, TXNIP, ADGRG1, ZNF106, CTSA, NDUFA6, MMP7, CLU, ACTB, TCIM, ACVR1B, TRIM8, DNAJC19, SF3B5, CYFIP2, NDUFA1, BRD3, RPS28, NOP10, GATA3, RPL7L1, RPL22, SEC61G, COXFA4, DAZAP2, HLA-B, KLK1, MYH10, ZFP36L2, EPB41L1, GKAP1, AHCYL1, TBC1D4, ROCK1, PPARGC1A, GMNN, TXNDC17, NELL1, PIGR, MAP4, UMOD, MRPS15, TSPAN1, TFCP2L1, PBDC1, NIPBL, ATP5PO, ARSD, UBC, NDUFC2, HSPA1B, OS9, UQCR11, RPS21, EIF4G2, NDUFAB1, RPS14, JAK1, KHDRBS1, NUDT3, TNFSF10, FABP3, GATD3
Column: Table_6.xlsx-DTC-gene_id

Genes (788): RBMS1, UQCRH, RNF213, THRAP3, HPCAL4, CKAP4, IRF2BP2, GBP3, CREBRF, TMED7, YWHAZ, CTNNA1, FAM3B, GOLGB1, RPL24, KLHL13, RPS14, GNG12, WASHC4, SYNE1, USP9X, ZBTB44, ADAM10, RPS21, PTH1R, ADGRG1, WWC1, UQCR10, YY1, BMPR2, MICOS13, NFIC, BRD10, TPM1, HLA-DRB1, CLDN3, ARHGAP5, PVALB, CA4, CA12, LDHA, SCNN1A, RPLP2, BBOX1, MAFB, HSPA1B, SLFN5, IK, EMX2, TUBA1A, FOLR3, SUCLG1, PRRC2C, DPP4, SPATS2L, COX5A, CGNL1, TSPAN12, CTSO, TMA7, LAPTM4A, UBC, CYBA, BAZ1B, GNAS, LNPEP, NIPAL3, SLCO3A1, IVNS1ABP, MT-ND3, UQCRB, GLUL, S100A4, ANXA11, LAMP1, GOLGA4, PPIG, U2SURP, NAA38, TMEM47, COL4A2, CEP290, PCK1, XRCC5, CD24, HSPA8, MEST, RPN1, EFEMP1, SCAF11, PARP4, TRIM2, ROMO1, ETFB, MSN, MTMR6, FCHO2, POU3F3, HNRNPL, PKD2, COL4A1, RETREG1, ATP2B1, KMT2C, SSRP1, RPLP1, KRT18, SHISA3, RABGAP1, CAST, GNAI2, LPL, MECOM, GNAQ, RHOQ, GLUD1, VCAN, SCIN, ZC3HAV1, B2M, RPL13, COX7C, MT-CYB, RPS5, TOPORS, TNFRSF11B, SGMS1, SCP2, RPL34, SLC44A1, WFDC2, RPL11, LRP10, GNB1, PAX8, ACP3, GRN, RPS7, FLNB, MKNK2, PDLIM5, ACTN4, TRIM38, SETX, KPNA6, NPNT, CDC42BPA, CMTM6, PPP4R3A, EMP1, RPS23, SKAP2, SCAPER, FLRT3, MYO9A, RPL10, CERT1, ACVR1B, DNAJA1, UACA, CHCHD10, CALM2, SLITRK4, DDT, YWHAH, PRPF40A, DNAJB1, PSMA7, ASPH, TOB2, CSRP2, DEPTOR, NDUFB11, ITGB1, PNISR, SFRP1, ATP5PF, LGR4, PARD3, ZBTB20, COL4A4, PCSK1N, ARHGEF12, SERPING1, TMPRSS4, CRYZ, RPL38, ELF1, IGF1R, CTSD, ACTR2, JMJD1C, S100A11, PDCD6IP, NDUFB7, RERE, AIF1L, RPL36, FAM120A, ANKRD11, MAP4, NELL1, DYNC2H1, TRIOBP, CREB5, ZNF148, EZR, OPTN, SMIM14, CYB5A, ALCAM, RPL26, LAPTM4B, CKB, CHD4, AOC1, CLMN, ZNF503, DICER1, ADAMTS1, LGALS3BP, RPS13, CXCL12, BEX3, SCD5, REST, CRIM1, MYH9, HLA-A, PROM1, IGFBP3, SERINC3, UBL5, PABPC1, VPS13C, NDUFA2, UQCRQ, CLCNKB, BSG, PCYOX1, NDUFB1, SYNCRIP, CXCL14, GPC3, KRT7, SOX9, UQCR11, IRX2, SOX4, GSN, ENPP4, MAN2A1, NDUFA3, BKGD, TRIM8, RBBP6, PRKAR1A, IGFBP2, DNAJC10, PRKX, HLA-B, CAPN2, CD151, KIF5B, PCM1, BCLAF1, CHP1, MT-ND4L, COX6B1, RASSF6, SDCBP, EIF4G1, SP100, SLC38A1, SLMAP, ARF6, ERBB3, ZNF33A, RPL36AL, TACC1, RB1CC1, SMARCA2, COPS9, BIRC6, ROCK1, SF3B5, ATP5PO, IFI6, CTR9, FNDC3B, SDC4, RPS27A, SMARCC1, MET, SPP1, TBC1D4, TFPI, PATJ, ERBB4, CAMK2N1, CYC1, CLU, TBC1D5, SOD2, ERBIN, THY1, RPN2, FOXC1, PLXNB2, HIPK2, LRRK2, ZBTB7A, KMT2A, TIMP1, EIF4G2, RAB13, ANAPC11, MYH10, PPP1CB, SUCNR1, IRX3, HSPA1A, NDUFS4, CLTC, ACAT1, KIF16B, PAPSS2, SLC25A5, TGOLN2, EIF4G3, SYNGR2, PLEKHA5, PRKCI, PLCB1, TFCP2L1, RNF144B, BOD1L1, UQCC5, ACTG1, RPL21, PKHD1, ARL6IP5, MFHAS1, PHF3, TRAM1, SBNO1, SPINT2, PPP2R5A, SLC12A2, ATP5MC3, UGCG, IGFBP6, HIF1A, RPL37, ATP5F1D, EIF4A2, SFPQ, PLEKHA1, DCXR, COX17, WASF2, NRDC, LRRCC1, TMF1, CYP1B1, SLC16A12, AP3D1, ABLIM1, FGL2, RAB11FIP2, TACSTD2, CXADR, BRI3, SESN3, RAB3IP, PRRC2B, JAK1, USP47, BPTF, ZKSCAN1, MOB1B, PPP2R1A, AKAP13, SECISBP2L, CTSS, GPRC5C, COL18A1, PNPLA8, PPP1R12A, COL6A1, NFIB, NUB1, CHL1, KCTD1, NRIP1, ATP5MJ, BDP1, ZMIZ1, CAVIN1, MINDY2, SORT1, NDUFS5, TFAP2B, UMOD, FYB1, GAREM1, ABI2, TMEM52B, NDUFB10, RPL35A, ZFP36L1, TSPAN8, RPL30, CCNI, C16orf89, DECR1, PPP2R3A, RNF10, ASH1L, PTBP3, ADIRF, MEF2A, CDC42SE2, SLIRP, TNRC6B, GOLM2, COMMD6, IDS, CYS1, CCAR1, GLRX, RPL31, FMR1, SAT1, PPP1R9A, OXR1, EIF3K, SOD3, VGLL4, ZBTB10, HNF1B, NDUFA11, TRIM56, NDUFA6, RSF1, CEBPD, NDUFA12, PEG10, ZFAND5, ARGLU1, RBM47, COL4A3, IL6ST, NFE2L2, ATP5MK, FXYD4, SMARCA5, NCKAP1, TTC3, ZFP36, TNFSF10, ATP5MG, PRRG4, CYB5R3, RBBP8, UTRN, ROCK2, SLC34A2, UBXN4, EPCAM, MACC1, ADGRF1, NTN4, PAM, MYOF, ARFGAP3, ZNF33B, ARFGEF1, CYCS, FAM107A, NIPBL, DST, RPL22, TLE5, TAX1BP1, RANBP2, DUSP6, CD59, FTL, MAP9, RPL7, RPS28, DDX5, HLA-E, DNASE1, COX7A1, TAPBP, ETV1, LMNA, RPL12, NONO, TMEM207, MPC1, ARHGAP29, TMEM59, EPRS1, ITSN2, TRIP11, ANXA2, PLAAT3, CD2AP, ATP6V1A, AHNAK, CD74, TXNIP, PAX2, NCOR1, SCARB2, DEGS1, SMARCA1, SLC44A2, BLTP1, NDFIP1, COX6A1, DNER, CEP350, TPR, ATF7IP, APOO, PBRM1, HSP90AA1, HLA-DRA, TOB1, CLIP1, RBM3, EPB41L1, LGALS8, MBNL1, CBR1, LDHB, ATP5PD, MOB1A, PSAP, TMBIM6, KHDRBS1, CD81, DEPP1, EP300, HS6ST1, ATP6AP2, ANKRD17, EIF3A, MAL2, MAGI1, ITM2B, ATP5F1E, RASD1, ATP5ME, MYCBP2, BAG3, ANXA7, SELENON, LAMB1, ATP5PB, MAGT1, PTP4A2, RDH11, SELENOW, SSR1, DCAF7, SETD2, CHD9, DDX24, FUCA2, CANX, NPTN, RPS24, VEZF1, CXXC5, RHOA, ANK3, SLC35F5, RPS3A, COBLL1, COPB1, ARID4B, SKIL, USP11, AQP2, PPFIBP1, ANP32E, UQCRFS1, CSTB, UFL1, SYNE2, TTC14, CHMP3, ZBTB38, GLG1, MACF1, CHCHD2, HSPH1, PLSCR1, FOXO3, NR2F2, P4HB, ABCA5, MUC1, RPS15A, TMEM123, CDK13, BCAM, TAGLN2, MT1G, LAMB4, CDH16, GAPDH, ARID1B, MYL12B, GALNT3, SPTLC2, ACTN1, MTDH, RPS12, BICC1, PICALM, ITPRID2, MRPL41, MT-ND6, GADD45B, NEMF, RPS29, KDM5A, TAOK1, PRDX2, LAMC2, COX5B, HSD17B12, RPL27A, TSPAN1, COX8A, COX7B, TMEM131, GCC2, CBX6, IDH2, DEK, NDUFB9, HLA-C, PKP4, EEF1A1, CYSTM1, C12orf75, YIPF4, RPS15, DSTN, DEFB1, NDUFS6, JADE1, COX6C, LRRC58, APOL1, B4GALT5, TMEM106B, PARP14, ZNF292, MT-ND1, NAP1L1, SPTBN1, CRYAB, WSB1, DSP, ZNF638, NAV2, PKM, ITGB8, SLC25A4, NOS1, MED13L, CLCN3, APP, ZNF704, HNRNPU, CTSB, NDUFA1, MBP, SRSF11, LIX1, CTBP2, LPP, SLC39A6, LTF, RECQL, PAPPA2, CLSTN1, DDR1, PHIP, YWHAB, SDC1, AKAP9, MMP7, PMEPA1, KPNB1, ADD3, PIGR, ACSL4, NQO1, MYADM, NDUFB2, RPS16, ITGB6, GSTA1, JUP, SLCO4C1, HSD11B2, EGF, PON2, MAGI3, DHX36, CD44, PDK4, NUMA1, CSDE1, PERP, LMBRD1, RPL13A, NF1, CNDP2, CCDC186, CLIC4, LRRFIP1, SON, BAZ2B, BAZ2A, CLDN7, PTMA, AKAP12, CFI, ZFHX3, POLR2L, ATP5MC1, DDAH1, ZFP36L2, NDUFB4, COX4I1, GSTA2, C6orf62, ATRX, ACTR3, RPL37A, N4BP2L2, MICOS10, BBX, TERF2IP, ITGA2, SPEN, TIMP3, RPL32, CCDC198, BTBD7, ITM2C, VIM, RPL39, PXMP2, MT-ATP6, MCCD1, MYO6, EIF2AK2, STAT3, COX7A2, NFIA, IQGAP1, HNRNPA1, ARID4A, ANKRD12, RIF1, TES, ANXA4, FABP3, KCNJ16, SERINC1, ANXA1, RBM25, NDUFB3, FIBIN, VPS35, SLPI, COXFA4
Column: Table_6.xlsx-LOH-gene_id

Genes (293): ATP1B1, RPL12, POLR2L, HSPH1, GATA3, MYO6, NIPBL, RPL22, GNAS, BPTF, C6orf62, KCNJ16, COMMD6, UMOD, ARL6IP1, TNFRSF12A, TRIP11, ARHGAP5, NFKBIZ, UQCRH, SGPP1, TTC3, SERPINB1, RPL11, ARL4D, PTGES3, RASL11A, DAB2, ATP6V1A, RPL38, H4C3, MAFB, TMEM245, BBX, RBM25, SMARCA2, DNAJB6, FGL2, TPR, DEPP1, NFIB, SLC26A7, CD74, SLC4A4, HEXIM1, ATP5F1E, SSRP1, PTP4A2, RPL35A, MAL2, VPS35, DDIT3, RPS28, PPP2R1A, PKM, TRA2B, RPL39, RBM8A, UACA, TSPAN1, EIF2S2, ZFP36, TAOK1, DACH1, COXFA4, MT2A, ITM2C, CSDE1, SLC44A1, PABPC1, NDUFB1, LTF, AGR2, ITM2B, CYCS, ZNF638, PSMA7, COL4A2, BICD1, EIF4B, WSB1, HES1, CXCL2, NFIC, ATP5ME, FYB2, SUPT16H, COX7C, RPS29, SCNN1G, RPS21, DEFB1, LAMB1, CLDN4, PCYOX1, PAPPA, DSP, RNF10, CBX6, CTSD, SOX4, BTBD7, LHX1, SELENOK, HNRNPU, YBX3, SLC26A4, ZBTB20, CALB1, ASAH1, PRSS22, RPS27, HSPA8, SLC38A1, IER2, ATP5MJ, BCAM, UBL3, SOX9, COX5A, SSR1, RPL21, PAX2, PAPSS1, CDKN1C, CLCNKB, NDRG1, CCNL1, CDH16, ATRX, BIRC3, AHCYL1, ZFAND2A, TMX4, BUD31, UBL5, KRT18, CISH, EDNRB, PAPSS2, MT-ND6, GPX1, ATP12A, PDK4, SLC39A6, SPP1, ST6GAL1, GADD45G, PSAP, RPL34, NDUFA1, AOC1, GPRC5B, DUSP6, PTPN13, ATP6V1F, MT1E, HSPA6, KRT7, ALAS1, ZNF181, SLC25A25, MAGED2, RPL30, GLUL, HSPD1, CD164, RBBP6, H1-2, SQLE, RPS2, ZFP36L1, C12orf57, CTSH, APLP2, IRF1, STIM2, BKGD, NDUFS5, PDLIM5, EFCAB14, KCTD12, AQP3, COX8A, CYS1, GADD45B, UBC, RPLP2, SLIRP, CLMN, HELLS, RPL37, RAB11FIP2, TRA2A, STAT3, DNAJB4, RPS14, ZC3HAV1, SNRPG, DCDC2, RPL35, RGS16, EEF1A1, AFF1, SPTBN1, SRSF7, TUBB, RPN2, AQP2, ZNF503, KITLG, ASH1L, LETM2, DAZAP2, CD81, PRRC2C, TXNIP, THRAP3, GOLGA4, COX7B, RPL29, CEBPD, SDC4, PIGR, TCEAL9, HSPA1A, ADD3, RPS24, SLC25A29, MT1G, HSPA5, CRYAB, RPS15, MMP7, RPS20, SYNE1, RPL36, SYNE2, EFNA1, STC1, APP, IL6ST, HLA-B, ATF3, RBMXL1, IQGAP1, DDAH1, TCP1, NCOA7, EPCAM, BAG3, HLA-DRB1, LAMP1, ARGLU1, CANX, SLPI, ATP5MK, PCM1, HSPA1B, COX7A2, SCIN, ATP1A1, EMX2, ATP6V1G3, FTL, CITED2, RPL27, TWSG1, RPL23, PDE4D, GATA2, UQCRQ, CXCL3, CLCN3, CPVL, SERTAD1, RPS16, GLG1, PTBP3, MT1F, CA2, ADGRG1, CHCHD10, TNFSF10, CALM2, RPS27A, RPL31, WWTR1, KLF6, DDT, SMIM14, RPL37A, NUDT3
Column: Table_6.xlsx-PC-gene_id

Paper: PMC8085501 (part 7 of 12)
